Source: Rummagene, which extracts columns of genes from supplementary tables. Genes are given as human symbols even where the study used another organism, and not in the table's order.

Genes (187): RFC4, SNRPD3, PSMD7, LSM7, EIF2S2, MCM7, UBE2E1, ODC1, SET, SNRPB2, EEF1B2, XRCC6, PPIA, TFDP1, PPM1G, RPLP0, PSMB2, MRPL9, MRPS18B, STARD7, PRPF31, SLC25A3, MCM5, CCT2, PSMB3, HPRT1, PHB2, MYC, ACP1, GSPT1, SRSF2, TUFM, MCM2, HDAC2, TOMM70, EIF4H, CDC45, HSPE1, NHP2, PCNA, PA2G4, PRPS2, C1QBP, CCNA2, RRP9, AIMP2, DDX18, PHB1, CUL1, RPL22, TRIM28, NDUFAB1, NCBP2, DEK, LSM2, NOLC1, VBP1, KPNA2, SRSF1, RPS5, PSMD14, RPL34, DHX15, CCT3, PSMA7, PWP1, PSMC4, HNRNPA2B1, SRSF3, ORC2, YWHAQ, G3BP1, MCM4, VDAC3, SNRPD2, HDDC2, SYNCRIP, HNRNPC, PSMA2, ABCE1, ETF1, HNRNPR, CNBP, EIF4G2, SNRPG, POLE3, CCT4, YWHAE, PRDX3, PSMD8, MCM6, EIF4A1, EIF4E, SNRPA1, RAD23B, GLO1, HDGF, NCBP1, SERBP1, USP1, GOT2, HSPD1, BUB3, FAM120A, RNPS1, CTPS1, XPO1, SMARCC1, SF3B3, PSMC6, PSMA6, HNRNPD, CCT7, CCT5, RAN, IMPDH2, PGK1, GNL3, SF3A1, CANX, FBL, TYMS, DUT, SNRPA, MAD2L1, HNRNPU, HSP90AB1, APEX1, TARDBP, EIF3B, PSMD1, AP3S1, CDC20, COPS5, ILF2, RPS3, SSB, DDX21, NAP1L1, PSMA1, EXOSC7, CDK2, NOP56, SRSF7, CAD, KPNB1, CYC1, PRDX4, MRPL23, EIF1AX, XPOT, UBA2, EIF3J, SSBP1, RPL14, COX5A, RPL18, RPL6, CLNS1A, LDHA, SRM, EIF2S1, TRA2B, VDAC1, CBX3, NOP16, PSMA4, NME1, RRM1, PABPC4, IFRD1, EIF3D, PTGES3, RUVBL2, PCBP1, PSMD3, PABPC1, SRPK1, CSTF2, POLD2, SNRPD1, CDK4, TCP1, RANBP1, TXNL4A, RSL1D1, HNRNPA1
Column: pbio.3002088.s013.xlsx-Fig_4I-Unnamed_1; pbio.3002088.s013.xlsx-Fig_S5I-Unnamed_1
Caption: The underlying data for Fig 1C, 1D, 1E and 1F can be found in **S1 Data**  Underlying data for Figs 1–6 and S1–S6, S8 and S9.(XLSX)  Click here for additional data file

Genes (162): RAN, ABCE1, MYC, CYC1, CDC20, LDHA, CSTF2, DEK, PRPS2, SNRPA1, NCBP1, PSMD7, CUL1, COX5A, EIF4E, PSMD8, SRPK1, LSM7, TRIM28, TXNL4A, MAD2L1, PCBP1, USP1, FAM120A, TFDP1, RNPS1, BUB3, ODC1, UBA2, SNRPD3, VDAC3, EIF4G2, LSM2, CANX, EIF2S1, EIF4A1, RANBP1, PCNA, TYMS, DUT, NAP1L1, NDUFAB1, VDAC1, XPOT, AP3S1, SMARCC1, CCT4, RPL22, RFC4, RSL1D1, SNRPG, MCM4, PSMA6, MCM7, RPLP0, SERBP1, PABPC4, RPL34, CDK2, NME1, XRCC6, PSMA2, SF3A1, HSPD1, MCM2, GSPT1, PWP1, EXOSC7, CAD, IFRD1, TCP1, PSMA4, CCT2, CCT3, SYNCRIP, PRPF31, PRDX3, TARDBP, MCM5, CNBP, GOT2, MRPL9, PTGES3, PRDX4, YWHAQ, HDAC2, PGK1, SSB, YWHAE, CLNS1A, SLC25A3, DDX18, MRPL23, ETF1, POLE3, HSP90AB1, STARD7, EEF1B2, APEX1, CCT7, RPS5, VBP1, CBX3, SNRPB2, POLD2, GNL3, ILF2, RPL6, PSMD14, TUFM, RPL18, SET, NOLC1, PHB1, PSMB2, PA2G4, PSMA7, CCNA2, MRPS18B, COPS5, CCT5, PSMD1, DDX21, C1QBP, CDK4, PSMD3, SSBP1, PSMC4, FBL, PPM1G, DHX15, PPIA, MCM6, UBE2E1, PSMA1, GLO1, SNRPA, XPO1, EIF2S2, PSMC6, RUVBL2, KPNA2, PHB2, RPL14, HDDC2, SF3B3, IMPDH2, HDGF, SNRPD2, PSMB3, HPRT1, NCBP2, ACP1, RRM1, SRM, SNRPD1, EIF1AX, HSPE1, RAD23B, KPNB1, RPS3, PABPC1
Column: pbio.3002088.s013.xlsx-Fig_4I-Unnamed_2; pbio.3002088.s013.xlsx-Fig_S5I-Unnamed_2
Caption: The underlying data for Fig 1C, 1D, 1E and 1F can be found in **S1 Data**  Underlying data for Figs 1–6 and S1–S6, S8 and S9.(XLSX)  Click here for additional data file

Genes (179): PCBP1, SF3A2, GTF2F1, PPIL1, POLR2E, FUS, CSTF2, HNRNPA2B1, CWC22, SF3B2, PPIL6, SUGP1, SRRT, SMNDC1, DDX23, SNRNP200, RBM5, POLR2B, PRPF8, PRPF4, RNPC3, LSM2, SYF2, EIF4A3, WDR33, PUF60, HNRNPH2, SF3B5, SNRPD3, CASC3, LSM8, BUD31, PRPF31, CCAR1, SNRPC, SRSF7, PPIL4, CHERP, PPWD1, SNW1, GPKOW, PQBP1, SF3B4, SRRM2, SRSF2, CPSF7, LSM6, UPF3B, DHX16, PDCD7, SRSF3, PRPF3, HNRNPA0, DDX5, SRSF11, U2AF2, CWC27, SRSF6, PCBP2, CWC25, CRNKL1, SNRPN, AQR, SF3B3, PPIL3, SNRNP25, U2SURP, DDX42, POLR2D, SF3A1, HNRNPD, SNRPE, DHX15, SF3B6, SRSF1, BCAS2, SF3A3, CDC5L, SNRNP27, PRPF38A, WBP11, HNRNPR, CPSF1, CDC40, POLR2K, RBM17, NCBP2, SLU7, PTBP1, CPSF2, CLP1, SNRPB2, PCF11, SNRPD1, SNRNP35, SRSF10, ELAVL1, DHX9, POLR2F, DHX38, RNPS1, PRPF6, PPIE, SART1, MAGOH, POLR2C, SYMPK, CPSF3, ZRSR2, SNRNP70, LSM3, WBP4, EFTUD2, GCFC2, TFIP11, CWC15, NCBP1, CSTF3, RBMX, POLR2A, LSM7, SNRNP48, ZCRB1, DDX46, SRSF5, NUDT21, USP39, ISY1, CD2BP2, HNRNPC, CTNNBL1, SNRPA, SNRPA1, PRPF19, HNRNPUL1, PLRG1, POLR2H, CPSF4, HNRNPM, LSM5, TXNL4A, PABPN1, RBM8A, SF3B1, ZMAT5, SRSF4, SNRNP40, PRCC, SRRM1, GTF2F2, HSPA8, SNRPB, SF1, POLR2G, SNRPD2, ALYREF, U2AF1L4, CSTF2T, YBX1, ELAVL2, PRPF40A, CSTF1, SRSF9, POLR2I, MAGOHB, XAB2, DNAJC8, HNRNPH1, SNRPG, HNRNPF, PHF5A, RBM22, POLR2L, LSM4, SNRPF, HNRNPU, HNRNPA1, HNRNPK, TRA2B
Column: pbio.3002088.s013.xlsx-Fig_4I-Unnamed_10; pbio.3002088.s013.xlsx-Fig_S5I-Unnamed_10
Caption: The underlying data for Fig 1C, 1D, 1E and 1F can be found in **S1 Data**  Underlying data for Figs 1–6 and S1–S6, S8 and S9.(XLSX)  Click here for additional data file

Genes (132): SNW1, POLR2G, CD2BP2, POLR2B, LSM7, UPF3B, LSM5, DDX23, RBMX, CRNKL1, SF3B4, CSTF1, USP39, GTF2F2, CPSF1, CDC5L, POLR2A, PRPF19, SNRPC, SNRPB, SYMPK, PRPF6, PCBP2, RNPC3, PCF11, SYF2, CPSF3, PQBP1, CSTF2, LSM6, RBM22, POLR2K, DHX16, POLR2F, DNAJC8, PRCC, CHERP, CDC40, SNRPE, EFTUD2, PLRG1, CASC3, MAGOH, DDX42, TFIP11, POLR2L, HSPA8, POLR2C, SRRM2, SLU7, POLR2I, ZMAT5, SF3A2, SNRPG, PCBP1, ELAVL1, ZCRB1, CSTF2T, NCBP1, FUS, LSM8, DHX15, WBP11, RBM17, PPIL1, NCBP2, NUDT21, ELAVL2, SF3B2, PRPF8, SF3A1, PPIL3, GPKOW, DDX46, BCAS2, PPIE, POLR2H, SNRPA, SF1, GTF2F1, PRPF31, SF3A3, SMNDC1, LSM3, CCAR1, DHX38, SART1, YBX1, PRPF40A, PHF5A, SF3B1, CPSF2, POLR2E, SNRPD2, DDX5, PDCD7, POLR2D, SRRM1, RNPS1, SF3B3, LSM4, PTBP1, SNRPA1, PPWD1, SF3B5, BUD31, CSTF3, LSM2, PRPF3, SNRPN, RBM5, XAB2, PRPF38A, PPIL6, AQR, DHX9, TXNL4A, PRPF4, WBP4, WDR33, SNRPD3, SNRPD1, SNRPF, U2AF1L4, SNRPB2, CPSF4, PABPN1, RBM8A, PPIL4, CTNNBL1, U2AF2, ZRSR2
Column: pbio.3002088.s013.xlsx-Fig_4I-Unnamed_11; pbio.3002088.s013.xlsx-Fig_S5I-Unnamed_11
Caption: The underlying data for Fig 1C, 1D, 1E and 1F can be found in **S1 Data**  Underlying data for Figs 1–6 and S1–S6, S8 and S9.(XLSX)  Click here for additional data file

Genes (197): ST13, QDPR, PTMA, NOP10, FBL, RPL27A, RPL29, GSTO1, RPL12, FKBP1A, HSPE1, CACYBP, RSL1D1, RPS7, GLRX5, SLC25A5, CCT2, SSR2, PPIA, NUCLEOLIN, EMC6, PPID, EEF1G, PHGDH, RPL36A, UQCR11, IMPDH2, ATP5IF1, MRPL12, HSPA8, SDF2L1, RPLP2, RAN, CTSG, CALR, REXO2, GADD45GIP1, C1QBP, CENPV, PLAC8, VKORC1, RPL36AL, CCT8, SNRPD2, PARK7, TMEM147, ATP5F1A, IFRD2, NOP58, MRPL42, MIF, LSM7, RPS2, MIX23, EIF3M, TOMM22, RPS5, CYCS, ATP5F1B, PABPC4, SET, ABHD11, GNL3, EXOSC7, RPS10, PRMT1, NHP2, HNRNPA1, SNX5, LLPH, PDIA6, RPS8, RPL28, EIF3J, RPL10A, PHB2, BCCIP, HSPD1, RPS27L, RPLP1, RPL10, EIF3B, HSPA9, SLC25A3, NSUN2, RPL3, GAR1, IDE, CCT3, POLR2H, RPL7A, ENO1, NME1, IDH2, BANF1, VCAM1, PPAN, MYDGF, SERBP1, SRM, RPL38, NAA10, ROMO1, PRDX1, PABPC1, DKC1, RPS20, CHCHD4, RPL37A, EIF3G, WDR89, NUDC, EIF3I, FKBP11, RPL15, SSR4, BOLA2, HSP90AA1, CNBP, ZNRD2, EIF5A, RANGRF, NOP56, BTF3, HDGF, RPL26, G3BP1, RPL14, EIF1AX, EEF1A1, TRMT112, RPL22L1, NIFK, SNRPF, HSPA5, NME2, KRTCAP2, TMEM238, TCP1, RPS29, YBX3, PPP1R14B, ATP5MC1, RPL36, TOMM5, RPS17, RPS12, NPM1, EEF2, TOMM20, RPN1, EXOSC5, ODC1, MRPL23, RPL30, NOP16, NPM3, EEF1D, EEF1B2, RPL22, RPS23, DCTPP1, NDUFA12, NAP1L1, BZW2, EMG1, THYN1, GUK1, HSP90B1, RPL4, EEF1E1, IMP3, RPS11, LYAR, SLIRP, RANBP1, PHB1, RPL5, CLPP, RPL35, PLA2G12A, RPL11, CDK4, YBX1, EIF4A1, PA2G4, POLR2F, GALK1, HSP90AB1, RPL31, TIMCC, PEBP1, ERH, RPS21, APEX1, NDUFAB1, YDJC
Column: pbio.3002088.s013.xlsx-Fig_4J-Unnamed_1
Caption: The underlying data for Fig 1C, 1D, 1E and 1F can be found in **S1 Data**  Underlying data for Figs 1–6 and S1–S6, S8 and S9.(XLSX)  Click here for additional data file

Genes (166): IMP3, RPL27A, FKBP1A, PABPC4, PPP1R14B, WDR89, EEF1B2, SLC25A3, TMEM147, NSUN2, RPN1, RPLP2, POLR2F, RPS23, CNBP, NME2, RPL15, BOLA2, BANF1, EIF4A1, RPLP1, RPL10, RPS12, HSPA8, HSPD1, RPS11, SDF2L1, CALR, GSTO1, SSR2, PPAN, RPL28, QDPR, TCP1, NME1, CACYBP, EEF1E1, RPL30, FBL, PLAC8, HSPE1, EIF1AX, GLRX5, EXOSC7, HSP90B1, HSP90AB1, RPS8, MRPL12, GALK1, RPL14, MIX23, EXOSC5, BTF3, RPL38, ENO1, CCT8, RPL31, ST13, GADD45GIP1, SRM, LYAR, MIF, CHCHD4, ERH, NDUFAB1, HSP90AA1, RPL37A, DKC1, EMG1, MRPL42, LSM7, RPL36AL, RANBP1, RPS17, BCCIP, GNL3, VCAM1, NAP1L1, PLA2G12A, PRDX1, PPID, ATP5IF1, NUDC, SSR4, RPS7, EEF2, ODC1, EEF1G, CDK4, RPL3, HDGF, VKORC1, SNX5, RPL29, PRMT1, REXO2, PHGDH, CCT2, EEF1A1, NUCLEOLIN, RPL7A, RPS2, RPL10A, EIF5A, CYCS, CTSG, RSL1D1, RPL36, GUK1, HSPA5, CLPP, RPS5, RPL22L1, PDIA6, RPL12, CCT3, PHB1, APEX1, POLR2H, RPL5, NPM3, PABPC1, TOMM20, RPL4, SERBP1, RPL22, SET, NPM1, SLC25A5, RPS29, RPL36A, KRTCAP2, SNRPD2, ZNRD2, BZW2, FKBP11, ABHD11, THYN1, ATP5F1A, RPS20, RPS27L, RAN, ATP5MC1, RPL35, ATP5F1B, IDH2, PEBP1, NDUFA12, TOMM22, RPL11, EEF1D, PA2G4, YBX1, IFRD2, IMPDH2, RPS10, PPIA, RPL26, C1QBP, MRPL23, RPS21, PTMA, SNRPF, PARK7, IDE, PHB2
Column: pbio.3002088.s013.xlsx-Fig_4J-Unnamed_2
Caption: The underlying data for Fig 1C, 1D, 1E and 1F can be found in **S1 Data**  Underlying data for Figs 1–6 and S1–S6, S8 and S9.(XLSX)  Click here for additional data file

Genes (82): G0S2, ADPGK, BIRC5, LGALS3, SLPI, GLIPR2, HP, CLEC12A, MKI67, VIM, FFAR2, CEBPE, TMCC1, LRG1, ALDH3B1, CDKN3, CSTA, MARCKSL1, APP, ASF1B, ID2, GSN, CENPA, HSD11B1, S100A9, LMO1, IL1R2, PLAUR, LYZ, ABHD5, LTB4R, ALOX5, NFKBIA, KLF6, HCK, S100A6, CD177, ANXA1, ACTB, IFITM2, CHI3L1, IFITM3, ANXA2, CEACAM1, SMIM5, CLDN15, TNNT1, XPC, CD9, CEBPB, CAMP, CCND3, LILRB3, PGLYRP1, CST3, CDKN2D, DHRS7, C5AR1, CYBB, GCA, SAT1, GLTP, LSP1, SERPINB1, RRM2, AGPAT2, VAMP5, HBA2, CLEC5A, LTF, CCNB2, MGST2, SLBP, CTSH, ITGB2, OLFML2B, LST1, CDCA3, PILRA, BTG1, LCN2, CLEC4A
Column: pbio.3002088.s013.xlsx-Fig_4J-Unnamed_10
Caption: The underlying data for Fig 1C, 1D, 1E and 1F can be found in **S1 Data**  Underlying data for Figs 1–6 and S1–S6, S8 and S9.(XLSX)  Click here for additional data file

Genes (80): ALDH3B1, G0S2, LST1, CLEC4A, APP, LTF, ID2, CSTA, LYZ, HP, CST3, MARCKSL1, RRM2, DHRS7, ALOX5, PGLYRP1, SLPI, AGPAT2, GSN, HCK, VIM, CDCA3, SLBP, CLDN15, CTSH, ADPGK, LCN2, MKI67, LMO1, CHI3L1, SAT1, XPC, CYBB, SERPINB1, FFAR2, CDKN2D, CD177, KLF6, VAMP5, OLFML2B, CAMP, LGALS3, IFITM3, MGST2, BTG1, HBA2, GCA, GLTP, IFITM2, BIRC5, TNNT1, C5AR1, S100A9, LRG1, CCNB2, LILRB3, ITGB2, PILRA, CENPA, CDKN3, CLEC5A, TMCC1, HSD11B1, CD9, IL1R2, LTB4R, NFKBIA, ANXA1, ABHD5, PLAUR, ASF1B, CEBPB, CLEC12A, ANXA2, CCND3, S100A6, LSP1, ACTB, CEBPE, CEACAM1
Column: pbio.3002088.s013.xlsx-Fig_4J-Unnamed_11
Caption: The underlying data for Fig 1C, 1D, 1E and 1F can be found in **S1 Data**  Underlying data for Figs 1–6 and S1–S6, S8 and S9.(XLSX)  Click here for additional data file

Genes (296): RRM2, RPL5, ARPC2, IGFBP2, HBA1, IMPDH2, AVP, HBD, HLA-DQB1, LGALS2, RPLP0, SLBP, RAN, HNRNPA2B1, CLEC10A, FPR1, GSTP1, PPBP, HBG2, TYROBP, RPS27A, LY86, MPC2, HHEX, JUNB, S100A11, G0S2, STMN1, C1QBP, RPS4X, IGLL1, C5AR1, MKI67, IGLL5, HLA-B, CEBPD, CD37, FCN1, EGFL7, S100A6, NUSAP1, TUBB4B, H1-3, IER3, VPREB1, AKR1C3, SERBP1, HSPD1, HBB, RANBP1, HINT1, NME4, UBE2C, APOBEC3A, CFP, SAT1, DNTT, S100A12, MS4A3, NUCLEOLIN, FOSB, FGR, IRF7, IFI30, PLBD1, XBP1, IRF8, ENO1, TUBB, TMSB4X, FTH1, ARPC1B, PTPRCAP, IFITM3, LGALS3, NKG7, CALR, HLA-DRB5, ALAS2, SOD2, HBA2, SMIM1, NFKBIA, CCL3, UBAC1, CENPU, HSP90B1, NCF2, CD48, AHSP, UBB, CD34, HOPX, TPM1, EVI2B, EIF3E, AP1S2, TIMP1, CD74, RGS2, PLAC8, ITM2A, MS4A6A, CD68, MYL4, MT2A, EEF1A1, LTA4H, CCNG1, NUP214, LYZ, HLA-C, PRDX2, HLA-E, RPL31, SSR4, PPIB, S100A4, ANXA1, CALHM6, CEBPB, RACK1, COTL1, APOC1, TOP2A, VDAC3, RBP7, HBG1, IGFBP7, TNFSF13B, NPDC1, SPI1, HSP90AA1, CD14, PCLAF, TYMS, SELL, CTSS, APP, PRTN3, MACROH2A1, GZMB, CD69, SYNGR1, SDF2L1, SH3BGRL3, ANXA5, PRDX1, CHST12, DUT, ZWINT, CKS2, REXO2, HSPA8, CSTA, FCER1G, S100A10, RPL3, PSAP, VPREB3, KCNH2, IFITM2, CD36, CA1, CTSG, SRGN, FAM178B, HLA-DQA1, HMGB2, UBE2T, KLF1, TUBA1B, PTTG1, FCGR3A, TPGS2, DDIT4, H2AZ1, LAT2, CCNB2, CCNB1, SLC7A7, HSP90AB1, RETN, B2M, TMEM14B, MS4A7, HMGA1, FOS, S100A9, RNASE2, DNAJC9, VCAN, CYBB, HEBP1, ELANE, HLA-DRA, EIF5A, MZB1, TAF9, MPO, MAFB, FABP5, ZFP36L2, CASP1, AZU1, CST3, LST1, SERPINA1, PDLIM1, CCT6A, PRSS57, DUSP1, ATP5IF1, MSI2, ADISSP, HMGB1, MCM7, DBI, PCNA, RASGRP2, FCER1A, S100A8, AIF1, CLEC11A, CCT2, C1QTNF4, NPM1, H4C3, RGS1, CNRIP1, NME1, CENPF, HEMGN, VAMP8, HBM, LTB, TMEM14C, CYBA, TCP1, SPINK2, GRN, PYCARD, HCST, MNDA, ARMH1, LILRB2, EBPL, RNASE3, TMSB10, ZFP36, CACYBP, ADA, VIM, IDH2, LMNA, LGALS1, CFD, MYC, HLA-DRB1, PLAUR, STX11, HSPE1, JCHAIN, BLVRB, HLA-DPB1, UROD, ITGB2, RPLP1, GATA1, SOCS2, ITM2C, CDKN3, C12orf75, ASGR1, SMC4, RPL13, NINJ1, SMIM24, GYPA, CDK1, CA2, CST7, OAT, BIRC5, HSPB1, HMBS, GYPC, CARD16, ID1, CD52, HLA-DPA1, EMP3, ANXA2, MGST1, RAB32, CDA
Column: pbio.3002088.s013.xlsx-Fig_5F-Unnamed_6
Caption: The underlying data for Fig 1C, 1D, 1E and 1F can be found in **S1 Data**  Underlying data for Figs 1–6 and S1–S6, S8 and S9.(XLSX)  Click here for additional data file

Genes (129): MYH10, IFI27, CCR7, ENPP2, F2R, IFI44L, SPTA1, KLF1, MX1, ADCYAP1, GZMB, IL22RA2, RAB27B, IDO1, SPOCK1, TSLP, NOG, RHAG, AMMECR1, ZNF503, SOX4, HBB, MEF2C, IFIH1, CNKSR3, TAL1, HERC6, TGM5, CDH1, HIC1, FOXC1, IFI44, DNAJC6, BDNF, OAS3, TNFAIP6, RBM11, GCH1, HOXA3, GPR18, AUTS2, OSBPL6, DDX60, PALLD, HOPX, PCDH9, FAT1, PRKAR2B, ISYNA1, ALDH1A1, ASB2, THBS1, SLC40A1, IFIT3, XAF1, EPSTI1, ADRB1, EIF2AK2, OAS2, TSC22D1, RXFP1, OLFM3, DDIT4, HOXA5, SLC12A8, GJA1, RHOBTB1, HS3ST3B1, SLC27A6, ABCB1, TMT1B, MYCT1, CMBL, MEIS1, SPINK2, GDF15, ANGPT1, SLC6A13, RPS6KA5, CTSG, TYRP1, LTBP3, IRX3, LXN, GAD1, GDPD1, TUBB2A, PPP1R14A, DHRS3, REXO2, NR4A2, FGF18, LY6E, RIGI, IFIT2, MAP7, FLT3, IRF7, PRSS23, CALB1, RNF213, STAT1, RSAD2, MECOM, CHST2, DEFB1, IGFBP4, DLC1, RBPMS, FHL2, MYCN, NMU, MTSS1, TTC28, REN, NAP1L5, NEGR1, TPSB2, LGALS3BP, OAS1, ISG15, SDSL, PTGS2, HOXA7, KRT18, PLD4, APOC1, HOXB3, ATP7B
Column: pbio.3002088.s013.xlsx-Fig_6L-Unnamed_1
Caption: The underlying data for Fig 1C, 1D, 1E and 1F can be found in **S1 Data**  Underlying data for Figs 1–6 and S1–S6, S8 and S9.(XLSX)  Click here for additional data file

Genes (122): PRKAR2B, GCH1, RSAD2, THBS1, KLF1, GJA1, SOX4, DNAJC6, CCR7, CDH1, HOXB3, RHAG, SLC27A6, ISYNA1, ZNF503, OLFM3, SPOCK1, IFIT3, AMMECR1, SLC6A13, IL22RA2, ISG15, FOXC1, CTSG, AUTS2, TTC28, PLD4, LGALS3BP, LY6E, ASB2, SPTA1, GPR18, ADCYAP1, NOG, CHST2, RBPMS, OAS1, IFI44, ENPP2, LTBP3, MEIS1, IFIT2, TMT1B, PALLD, OAS3, TSLP, FGF18, GDF15, CNKSR3, NMU, PCDH9, TSC22D1, TGM5, RAB27B, HIC1, STAT1, MYCT1, GZMB, IFI27, ANGPT1, MX1, HERC6, RBM11, GDPD1, IGFBP4, REXO2, MEF2C, LXN, ALDH1A1, HOXA7, IFIH1, FLT3, PTGS2, REN, HBB, FHL2, MYCN, OSBPL6, DDIT4, IRX3, F2R, RHOBTB1, EPSTI1, IFI44L, SLC40A1, ADRB1, HOXA5, BDNF, IRF7, DHRS3, SPINK2, CALB1, GAD1, ABCB1, TUBB2A, TYRP1, MYH10, APOC1, SLC12A8, HS3ST3B1, NEGR1, ATP7B, KRT18, MAP7, TNFAIP6, EIF2AK2, TPSB2, DLC1, NR4A2, HOXA3, RIGI, RXFP1, SDSL, MTSS1, DEFB1, NAP1L5, OAS2, PPP1R14A, PRSS23, RPS6KA5, TAL1, CMBL
Column: pbio.3002088.s013.xlsx-Fig_6L-Unnamed_2
Caption: The underlying data for Fig 1C, 1D, 1E and 1F can be found in **S1 Data**  Underlying data for Figs 1–6 and S1–S6, S8 and S9.(XLSX)  Click here for additional data file

Paper: PMC10154039
